Paper: PMC11444248
Gene lists read by software from the paper's tables and supplementary files (Rummagene). Names were converted to human gene symbols, whatever the organism studied; row order is not kept.

Column: jci-134-180310-s008.xlsx-Fig_2B-Unnamed_0
Genes (12): CCL20, CCL21, CXCL11, CXCL2, FGF21, GDF15, IL15, IL6, LDLR, MMP2, MMP3, PCSK9
